Paper: PMC13623875
Source: Rummagene, which extracts columns of genes from supplementary tables. Genes are given as human symbols even where the study used another organism, and not in the table's order.

Column: 41467_2026_77090_MOESM11_ESM.xlsx-Supp_Data_10-Unnamed_1
Genes (797): ZDHHC21, DYNC1I2, CDC25B, MAD2L1, ME1, PTAR1, SORBS1, FDFT1, MCRIP1, CDK1, CEMIP2, MARK1, RAC2, U2AF1, CKAP2, S1PR1, RBMX, TFPI, ZNF577, FBXL19, ACTN1, DTYMK, MSH6, WASHC2C, LAMC2, CXXC5, BICRA, TRIM41, TYMS, ARMC9, DIS3, GPR161, KIF3A, LIPG, FAM3A, SLC1A4, ABI1, PLXNB2, TENT4A, DMTN, NPRL3, ACAA2, ASPH, HMGA2, LTBP4, HMGB1, EZH1, IBTK, ZNF391, POM121, GART, PPP4C, AURKA, HNRNPH1, TGFBI, DTX4, JUP, PCGF2, VASN, SNX13, ZBTB38, ACACA, TGFBR1, INKA2, INTS14, GUCY1A1, ARHGAP12, NINL, NFYC, RAD21, NBR1, SENP1, USP45, HACD3, TRPS1, ZNF226, PDE3A, ARRDC3, PDP2, CASK, PRKAR2B, GIPC2, DENND2B, RFXANK, KIF20A, CCDC9, LIN7A, NOTCH4, PDK4, DBT, MIF4GD, VMA22, RBM6, TAL1, BIN1, TSC1, RPL3, PLAAT3, PTPRA, STAMBP, RBSN, CBFB, NSD2, GGH, GIT1, EML4, PRDM2, NARF, MAGI3, COQ7, STAG2, PTPA, MITF, FURIN, ZNF517, GPR4, TMCC3, TUG1, LRIG3, SEMA3F, KIDINS220, APC, SWAP70, CCNB2, LTA4H, ABI2, ZNF622, MGME1, FLOT2, MMS19, SLC38A1, SLC38A10, PDCD4, TM4SF18, LMBR1L, KLHL26, PTPRB, ZZZ3, PTOV1, PRMT2, MAST2, SLC26A11, B3GNT5, SLX9, BCAM, ZNF254, IRAK4, HES1, FHOD1, KPNA2, NOP2, VEZT, BICC1, DDR1, TFDP2, PRX, STK36, SPATS2L, MTSS2, TUBA1C, SERBP1, CNTROB, TMUB2, TOP2A, HMGA1, DMXL2, ARID2, TTC28, CDCA7, SF1, OCRL, CDIPT, YDJC, RPS24, ZNF678, ATN1, RPL28, ZNF354A, LTAP1, IWS1, PCSK6, LARP4, GREM1, ZNF532, RBM12, KRIT1, SEMA3D, AKR1E2, OLA1, TNFRSF6B, FIGNL1, OSTM1, CABLES1, ACSL4, PRKDC, RUMY1, TCF4, PHF19, ADNP, PPP3CB, FCGR2A, CHD1L, KDM3B, MPZL2, RCOR3, CCNA2, SLC1A5, S100A11, LGR4, TOP3B, HSPD1, NCOR1, HPCAL1, CD93, NAGK, SH3BP5, SYNPO, ZMYM4, LONP2, NR2F1, PDCD6IP, FAM156A, EIF4ENIF1, YWHAZ, LMLN, FOXM1, LIMCH1, MIS18BP1, COL5A1, CHMP2B, ARMC10, CCAR2, POLR3G, LEMD2, CSE1L, TMOD2, AP4B1, FAM135A, TIMP3, HMGB2, RSPRY1, ZBTB35, CAMK2G, FAM120C, SOS1, IRAG1, SH3BGRL3, RABEP1, PARPBP, NAB1, SUPT5H, PGM3, DPY19L1, TAF9, PPP6R2, CFLAR, BCS1L, ARFIP1, PPP1CC, ARHGAP18, PHLDA2, MVP, PRKACB, SNX19, ATAD2, C8orf58, XRRA1, PGPEP1, BICD1, ZNF384, ZNF644, DAPK3, PRIMPOL, ZNF292, NPR3, FOSL1, POSTN, RIC8B, POGLUT3, FHIP1B, METRNL, MGAT1, HECTD1, NF1, ANKRD11, LAPTM5, COL1A1, CCNG1, FBXO38, DMD, ZMYM2, GBF1, HSPA8, ECHDC2, CAV1, UPF1, ACAN, DOCK4, PCBP2, SLC11A2, SETD5, LRRC8D, DUT, SPTAN1, ZC3H14, ARIH2, GPRC5B, ITSN1, CCSER2, MAN2A2, ZNF343, THOC6, NDRG1, PERP, TENT2, ATP2C1, ADAM15, ZNF37A, COX15, CDKL1, SCAMP4, BRAT1, BANP, PICALM, SUPT7L, SHPRH, R3HDM2, LGALS9, GOLGA3, DTNB, AKAP7, SCMH1, PACS2, RAP2C, IL6ST, NUP54, BUB1B, ZNF841, ZNF33A, PARD3B, LTBP1, ERCC1, CPT1A, GTF2I, FNDC3A, ACTR3, PAICS, MACROH2A1, B4GALT1, LTBP2, SOX13, CSNK1G3, NCAPG, MAP3K4, IL32, FAM156B, ERBB2, SCP2, APAF1, SEPTIN9, ARHGAP11A, NDUFS1, YWHAQ, ATE1, MLPH, YTHDF3, CPD, ARSB, MARK3, REPIN1, ADAMTSL3, MID2, LAMB3, ASNS, KIF7, POLRMT, MCM4, SLC39A7, KANK3, SLMAP, TIPE1, KCTD12, PPP1R15A, SREBF1, SCARF2, ARHGEF10, SLC38A7, MYO1B, CASP8, PHF21A, ZNF219, ATP7A, NAT9, TRIL, NDRG4, SP1, PPP6C, MMP24, HIPK3, PTPN12, TNIP1, TECPR1, CCDC88A, HNRNPC, SNCG, PCGF5, FAM117A, STRN4, NGRN, NMNAT2, STAT3, MAP4K5, SMAD1, PPP2R5E, GIT2, TCF7L2, NAA15, PFKP, TMEM192, DLGAP5, EDA, NECAP2, ITGA10, ZFP30, ZZEF1, CXCL8, PXK, TSPAN9, MAGED4, RBMS3, ABCD4, ACSL3, ZNF451, ZER1, PUS7L, TMEM9, CTBP1, MSN, ZSCAN25, WSB1, SLC19A1, RRM1, PRKAA1, GMEB1, ZEB1, SPNS2, PTX3, ATG13, ADGRL4, NALCN, TMEM59, RAB34, RGMB, DPYSL3, MEF2C, SSX2IP, SUN1, KCTD20, ADRB1, PCDH18, ZNF232, F2R, PIK3C2A, KIF11, ZC3H11A, CSNK2A1, YTHDC2, PHTF1, TMCC1, RAB30, MED21, TERF2IP, HES4, CKS2, CTSD, USP19, C9orf78, NBPF15, RHOT2, SAMD9L, GIMAP1-GIMAP5, PPP4R3B, DDX39B, HPS1, GFUS, ZNF562, CEBPB, KLHDC8B, PIM3, ZNF512B, CXCL12, DCAF1, MAP4K4, CD59, HEXA, PLSCR4, ZNF44, EOLA1, BMF, OAS3, ZNF23, BOK, MICAL2, SPAG5, BUB1, VLDLR, SMC4, ANLN, MAP3K3, CCT4, MTUS1, KIAA0586, TINF2, NCAPD3, NAGA, TIMELESS, ZNG1A, ARHGEF15, CAND1, N4BP2, FLT4, ZNF248, LDLR, ADCY6, AFAP1L2, RGS4, LUZP1, RPL35A, ANKRD50, ACVRL1, DLG1, DPH2, DAZAP1, TPST2, G3BP1, IFNAR2, MIDN, SNRPB2, CNOT6L, LDHA, PPP2R3C, PODXL, EVC, MCTP1, SRSF11, WLS, WWTR1, BCLAF1, MAP4, ABCA2, CNOT7, MID1, UAP1L1, FAM120A, ITM2A, PINK1, BSCL2, PPHLN1, FBXO22, ARHGEF12, SFR1, MME, S100A16, PRSS23, ENSA, KDM3A, TTC3, PNISR, GSN, MIDEAS, GMPR2, ADAR, TRIP12, CDC20, SRPX, NBPF3, DCAF5, BZW1, SON, CARD8, ATG7, MBNL1, ADGRG1, SGK1, GAB2, TACC1, PLAGL1, MINDY2, MARCKSL1, TASOR2, TANGO2, ERBIN, NUP205, NFKBIB, SEC31A, ST7, TEP1, CHN1, GPAT3, WWP2, HS6ST1, IGFBP7, DEPDC1, RNF40, LRP5, PSPH, SMAD3, ANPEP, NRP1, PKP2, AJUBA, TMEM45A, USP4, CDKN3, SQSTM1, ZDHHC6, MMS22L, THYN1, ALG13, AHNAK, CAT, ETV4, SH3D19, PPP1R21, RBM41, MIB2, CHPF, FANCA, PPIP5K2, NEK1, SMARCA4, PRKAR1B, RIMKLB, GNPDA1, CLDN5, NPHP1, EPHX1, DIP2A, SLC9A6, SLTM, VOPP1, STIM1, PFKM, NT5C2, KYAT1, BRIP1, GNPTG, SLC30A3, AKR1B1, SLC35A5, HCLS1, ARL6IP4, GTPBP6, RASGRP3, INPP4B, PPP1R16B, C5, AURKAIP1, CSDE1, USP28, GDF7, SDF4, CD109, ZKSCAN1, DDX55, BCL2L11, KTN1, CAP1, NXN, DNMT1, KIF24, PRC1, RBM10, DFFA, GAA, DPP9, LAMA5, RAB11FIP1, IGFBP5, FBXO42, S100A6, HYCC2, ADAMTS2, COL12A1, ITPRIP, RAPH1, PTCH1, LRPAP1, CHTOP, FER, ZNF544, FASTKD2, ARHGAP5, DHX40, RAB11B, STAT2, GINS1, TTLL11, FCGRT, ABL2, TRDMT1, BAHD1, RPN2, MIA2, ARL4A, IL15RA, ZBTB46, CTTN, MPRIP, TPM4, RAPGEF3, CTNNA1, DNMT3A, MFN2, TMEM132A, P3H2, PLK4, AKAP12, VDAC1, GOSR1, ADIPOR2, PPIG, XRCC5, RRM2, ENTPD6, ITCH, IMMT, CD46, NQO1, CYRIB, ITGA6, FXR1, CEP112, PHC1, ARHGDIB, ELF2, PBK, PIGT, CCNB1, ZNF620, TCFL5, FN1, MFGE8, CIRBP, SPHK1, NDC80, BCLAF3, BACE2, TMEM177, TGFA, GHR, ZKSCAN5, ABI3BP, ATP11A, CNOT4, SLFN11, CEP85, MTA1, DOCK10, CLSPN, LRRC1, PMS2, JMJD1C, SANBR, STARD4, MRE11, FNDC3B, PNPLA2, STXBP2, ICA1, IL6R, SLC38A9, ANKMY1, BEST1, TMPO, SERPINB6, DOP1B, TRIOBP, MAFK, BMP6, DHDDS, SRGAP2, FSTL3, GUSB, IFNAR1, HIBCH, COL18A1, HNRNPK, SPG11, RRM2B, PTK2B, MSL1, BCAP29, HID1, PHF3, DHX8, MKI67
